Paper: PMC6587273
Gene lists read by software from the paper's tables and supplementary files (Rummagene). Names were converted to human gene symbols, whatever the organism studied; row order is not kept.

Column: 12920_2019_550_MOESM8_ESM.xls-Sheet0-Lists_of_genes_obtained_from_the_segments_of_the_Ven_Diagram_shown_in_Figure_6
Caption: expressed genes representing the genes in each segment of the Venn diagram (Additional file **8**)  Table S5. List of genes in each segment of the Venn Diagram shown in Fig. 6. (XLS 63 kb)
Genes (49): ABCA1 ACSBG2 ADHFE1 ANGPTL7 APOBEC2 C15orf62 C6orf47 CCBE1 CCDC144A CIMIP2B CITED2 CXCL10 CXCL9 CYP3A5 DXO ECEL1 F13A1 F2RL3 FOXM1 GFI1 HLA-DMA HLA-DQB1 HTR7 IKZF4 LMO1 LMX1A MASP1 MB MMP3 NDP PCK1 PCYT2 PDK4 PILRB POU3F1 PSAT1 PTGS2 RRM2 SPAG4 SPOCK1 SPP1 SREBF1 TNFRSF10D TRHDE TSKU WNT4 WNT6 XG ZP3

Column: 12920_2019_550_MOESM8_ESM.xls-Sheet0-Unnamed_1
Caption: expressed genes representing the genes in each segment of the Venn diagram (Additional file **8**)  Table S5. List of genes in each segment of the Venn Diagram shown in Fig. 6. (XLS 63 kb)
Genes (32): ABAT ADAMTS8 ADGRG2 ANGPT4 AVIL CCK CCN5 CD3E CFAP157 CHRDL2 COLEC12 CRISPLD2 CTH ENTREP1 GADD45G GPR75 HSPB3 IGFBP5 ITGB1BP2 KCNAB3 KCNH1 LIPC PLAC9 PLEKHM1 PLIN5 PTGES3L SLC2A1 TLL2 VSIG4 VWC2 ZBTB22 ZCCHC12

Column: 12920_2019_550_MOESM8_ESM.xls-Sheet0-Unnamed_2
Caption: expressed genes representing the genes in each segment of the Venn diagram (Additional file **8**)  Table S5. List of genes in each segment of the Venn Diagram shown in Fig. 6. (XLS 63 kb)
Genes (188): ACE2 ACKR4 ADAM11 ADAMTS7 ADAMTSL1 ADAP1 ADARB2 ADORA3 AKR7L ALOX15 ANKRD33B ANXA13 ARHGAP20 ARTN ASB16 ATP2A3 AVPR2 BGN C1QTNF2 C1orf162 C3orf80 CAPN12 CARNS1 CCDC13 CCDC74B CCL11 CCL21 CD300LF CDH19 CDIP1 CHST6 CLCNKA CLEC11A CLGN CLVS2 CNGA3 COLGALT2 CORO6 CRTAC1 CSNK1E CSNK2B CXCL12 DBP DIAPH3 DMPK ECM1 ECM2 EFCAB5 EFCC1 EFHB EPB41L4B EPHA3 ESPNL ESYT3 EXOC3L1 F3 FAM178B FBLN2 FBXL13 FGF13 FKBP5 FMOD FXYD3 GALNT16 GFRA4 GJD3 GLDN GRB14 GREM2 GRIA3 GZMM H2AC25 HCFC1R1 HCLS1 HES4 HIC1 HIF3A IFI30 IFITM10 IGFBP7 IL13RA1 IL17D INKA1 INMT IQUB ISLR2 ITGA5 ITGA9 ITLN1 KCNG1 KCNJ11 KCNJ14 KCNMB2 KCNN3 KCP KLF15 KLHL30 LBH LCN10 LCN6 LDB3 LFNG LGALS1 LOC728392 LOXL1 LRFN4 LTC4S MATN3 MFAP5 MMP15 MMP24 MOCOS MOXD1 MTCL3 MYH2 MYO5B NANOS3 NHLRC4 NICOL1 NMUR1 NPEPL1 NUDT14 ORAI1 PCOLCE2 PDE10A PDF PDZD4 PITX2 PKD1L1 PLA2G2C PLAAT1 PPARGC1A PPP1R3G PRF1 PRSS12 PRSS35 RAB43 RASGEF1C RASGRP2 RDH14 RHBDL3 ROBO2 RPGR RRAD RSPH1 RTN4R RTN4RL1 SAMD15 SCN4A SCTR SCUBE2 SCX SELENBP1 SERPINB8 SFRP2 SFRP5 SFXN2 SLC26A3 SLC38A5 SLC6A1 SLC7A8 SLC8A1 SLURP2 SMIM32 SNX22 SOSTDC1 STAC STEAP4 STOX1 SYTL4 THBS2 THSD4 TICAM2 TIMP4 TLR2 TMEM100 TMEM121 TMEM200C TMEM74 TSPYL2 TXK TXNDC5 UBASH3A UNC45B WFDC1 WFDC3 WTIP ZNF423

Column: 12920_2019_550_MOESM8_ESM.xls-Sheet0-Unnamed_3
Caption: expressed genes representing the genes in each segment of the Venn diagram (Additional file **8**)  Table S5. List of genes in each segment of the Venn Diagram shown in Fig. 6. (XLS 63 kb)
Genes (125): AARD ABCB4 ACSM1 ACSM3 ADAM23 ADAMTS16 ALDH1L1 ANKFN1 ANKRD37 AOX1 ARHGEF16 BDKRB1 C1QB C1QTNF3 CACNA1I CAPN6 CARD11 CASQ1 CCDC80 CCL2 CD163 CD163L1 CD1C CD8B CDKN1A CHI3L2 CLEC3B CMKLR2 CSTA CYS1 DCANP1 DPP6 ELL2 ETV4 FAM180B FCER1A FCGR1A FCRL6 FNDC1 FOSL1 FREM1 GALNT15 GFRA3 GINS3 GPRC5A GPX3 GZMA GZMH H1-2 HBB HK2 HK3 HMOX1 HSD17B7 HSPA6 IGSF1 IL1R1 IL1RAPL2 ITGA11 KERA LAMP5 LCTL LMCD1 LPL LRG1 LRRC7 LRRN4 LRRTM1 LUM MAFF MAP1LC3C MATN2 MIDN MMP19 MSLN MTHFD2 MUC16 MXRA5 MYOM1 NABP1 NAMPT NEK5 NFIL3 NNMT NREP NRK NTM PCSK2 PI16 PIM1 PLA2G2A PMP2 PNP PPP1R1B PRRG3 PTGDR PTHLH PTP4A3 RARRES1 RNASE2 S100A9 SEMA4A SERPINA3 SERTAD1 SFRP4 SLC1A7 SLC39A14 SLC7A5 SP5 SPMIP5 SPX TEAD4 TGFBR1 THBS1 THBS4 TNFSF14 TNN TRIB1 VWA3A XCL1 XKR4 ZAP70 ZNF331 ZNF474 ZNF683

Column: 12920_2019_550_MOESM8_ESM.xls-Sheet0-Unnamed_4
Caption: expressed genes representing the genes in each segment of the Venn diagram (Additional file **8**)  Table S5. List of genes in each segment of the Venn Diagram shown in Fig. 6. (XLS 63 kb)
Genes (136): ABCC2 ACE ADAMTS1 ADAMTS15 ADAMTSL2 ADRA2A ALAS2 ALPL APLNR APOD AQP4 ARC AREG BCL6 C1QL1 C1QTNF4 CALY CAMKV CD200R1 CD6 CEMIP2 CHD1 CHODL CLCF1 CLEC2L CLEC4E COL20A1 COL27A1 CPNE4 CPNE6 CRISPLD1 CX3CR1 CXCR3 DCUN1D3 DDX21 DHH DKK2 DUSP5 EGR3 ENPP6 EPHA6 ERRFI1 ETS2 FAM107A FAM171A2 FAM181B FBLN7 FGF9 FGFBP2 FGL2 FLACC1 FOSL2 FOXI2 FOXS1 GADD45A GAL3ST1 GAL3ST4 GCNT2 GLI1 GLUL GPC3 GPR37L1 HMGA2 HOMER1 IL1RN IL2RB IL34 ISG20 ISL2 ITGB7 ITPKC KCNA4 KCNF1 KCNJ10 KHDRBS2 LAMA2 LCK LGI2 LRRC15 LRRC3B LRRTM4 LTBP4 LY9 MCL1 MEDAG MEX3B MGAT4C MMP23B MPZ MRC2 MT1X MYC MYL3 NALF2 NKG7 NKX3-2 NLRC3 NOP16 NPTX2 NR4A3 NTSR1 NWD1 OGN P2RY1 PABPC4L PCOLCE PLD4 PLEKHG4B PNMT PTGER1 RASGRP1 RCAN1 RHOU S100A8 SDC4 SERPINA1 SHISA2 SHISA3 SLC11A1 SLC19A2 SLC5A12 SLCO4A1 SOD2 STC1 THSD7B TIPARP TRIL TRIM17 UAP1 VASH2 VMP1 VSNL1 VSTM2B WFDC2 WNK4 WNT10B

Column: 12920_2019_550_MOESM8_ESM.xls-Sheet0-Unnamed_5
Caption: expressed genes representing the genes in each segment of the Venn diagram (Additional file **8**)  Table S5. List of genes in each segment of the Venn Diagram shown in Fig. 6. (XLS 63 kb)
Genes (189): ABCC4 ADAMTS4 ADAMTS9 ADGRB1 ADGRE2 ADGRG3 ADRA1B ADRB1 AHRR ALCAM ALDH1A3 ANO7 APCDD1L APOLD1 AQP9 ARID5A ARID5B ARRDC4 AS3MT ATF3 B3GNT5 BCL3 BHLHE40 BTBD16 C11orf96 C2CD4B C8orf34 CACNA2D2 CAMK1G CCDC71L CCNL1 CCT6B CD300E CDC20 CDH18 CEBPB CEBPD CH25H CHEK1 CHI3L1 CLEC12A COL22A1 CR1 CSF3 CSF3R CSRNP1 CUX2 CXCL2 CXCR1 CYP1A1 DCX DDIT4 DUSP2 DYRK3 EGR1 EGR2 EIF1AY EMP1 ENDOU ERICH3 ERVMER34-1 ETV1 F5 FADS2 FBXO16 FGF12 FGR FLRT2 FOSB FOXC1 FPR1 FPR2 GADD45B GCLM GDF15 GDNF GEM GFOD1 GLB1L2 GPM6A GPR4 H1-4 HAS1 HBEGF HMCN2 HPSE HS6ST3 HSD11B2 IER3 IER5 IL6 ILDR2 INHBB JAKMIP2 JUNB KIF6 KLF10 KLF4 KLF6 KLF9 KLHL15 KLHL33 KLHL38 KYNU LGI1 LIF LRRC32 LYPD1 MAP3K8 MARCO MCF2 MCOLN3 MEFV MMP9 MPPED1 MPZL2 MST1R MT1E MT1M MT2A MT3 MYCN NEDD9 NFASC NFE2 NIBAN1 NLRC4 NOX4 NR4A1 NR4A2 PADI4 PCDH10 PFKFB3 PGAM2 PI15 PKIA PLAU PLAUR PLK3 PPP1R15A PRKG2 PROK2 RAB27B RASD1 RASGEF1A RASL11A RHEBL1 RND1 RND3 RNF122 ROM1 ROPN1L S100A12 SELE SELL SERPINE1 SGK1 SH2B2 SHISA6 SLC12A8 SLC16A9 SLC20A1 SLC22A10 SLC2A3 SLITRK6 SNAI1 SNCB SOCS3 SRGN SRPX2 STX11 TAC3 TBX21 TENT5C THEMIS2 TLR7 TMPRSS9 TRAF4 TREM1 UPP1 USP6 VDR VNN1 VNN2 VPS52 VSTM2A ZBTB21 ZC3H12A ZFP36

Column: 12920_2019_550_MOESM8_ESM.xls-Sheet0-Unnamed_6
Caption: expressed genes representing the genes in each segment of the Venn diagram (Additional file **8**)  Table S5. List of genes in each segment of the Venn Diagram shown in Fig. 6. (XLS 63 kb)
Genes (29): ACSBG1 BDKRB2 CA13 CDC7 CHST9 CXCR4 DNASE1L3 EOMES FCGBP ICAM1 IL1B IL1R2 IRF1 KCNN2 KIRREL3 LDLR LRRN1 LYZ MED12L RGS16 RXRG SEMA6B SLC25A25 SLC45A3 SUSD5 SYT2 TESPA1 TPPP3 UGCG

Column: 12920_2019_550_MOESM8_ESM.xls-Sheet0-Unnamed_7
Caption: expressed genes representing the genes in each segment of the Venn diagram (Additional file **8**)  Table S5. List of genes in each segment of the Venn Diagram shown in Fig. 6. (XLS 63 kb)
Genes (186): AARD ABAT ABCB4 ACSBG1 ACSM1 ACSM3 ADAM23 ADAMTS16 ADAMTS8 ADGRG2 ALDH1L1 ANGPT4 ANKFN1 ANKRD37 AOX1 ARHGEF16 AVIL BDKRB1 BDKRB2 C1QB C1QTNF3 CA13 CACNA1I CAPN6 CARD11 CASQ1 CCDC80 CCK CCL2 CCN5 CD163 CD163L1 CD1C CD3E CD8B CDC7 CDKN1A CFAP157 CHI3L2 CHRDL2 CHST9 CLEC3B CMKLR2 COLEC12 CRISPLD2 CSTA CTH CXCR4 CYS1 DCANP1 DNASE1L3 DPP6 ELL2 ENTREP1 EOMES ETV4 FAM180B FCER1A FCGBP FCGR1A FCRL6 FNDC1 FOSL1 FREM1 GADD45G GALNT15 GFRA3 GINS3 GPR75 GPRC5A GPX3 GZMA GZMH H1-2 HBB HK2 HK3 HMOX1 HSD17B7 HSPA6 HSPB3 ICAM1 IGFBP5 IGSF1 IL1B IL1R1 IL1R2 IL1RAPL2 IRF1 ITGA11 ITGB1BP2 KCNAB3 KCNH1 KCNN2 KERA KIRREL3 LAMP5 LCTL LDLR LIPC LMCD1 LPL LRG1 LRRC7 LRRN1 LRRN4 LRRTM1 LUM LYZ MAFF MAP1LC3C MATN2 MED12L MIDN MMP19 MSLN MTHFD2 MUC16 MXRA5 MYOM1 NABP1 NAMPT NEK5 NFIL3 NNMT NREP NRK NTM PCSK2 PI16 PIM1 PLA2G2A PLAC9 PLEKHM1 PLIN5 PMP2 PNP PPP1R1B PRRG3 PTGDR PTGES3L PTHLH PTP4A3 RARRES1 RGS16 RNASE2 RXRG S100A9 SEMA4A SEMA6B SERPINA3 SERTAD1 SFRP4 SLC1A7 SLC25A25 SLC2A1 SLC39A14 SLC45A3 SLC7A5 SP5 SPMIP5 SPX SUSD5 SYT2 TEAD4 TESPA1 TGFBR1 THBS1 THBS4 TLL2 TNFSF14 TNN TPPP3 TRIB1 UGCG VSIG4 VWA3A VWC2 XCL1 XKR4 ZAP70 ZBTB22 ZCCHC12 ZNF331 ZNF474 ZNF683

Column: 12920_2019_550_MOESM8_ESM.xls-Sheet0-Unnamed_8
Caption: expressed genes representing the genes in each segment of the Venn diagram (Additional file **8**)  Table S5. List of genes in each segment of the Venn Diagram shown in Fig. 6. (XLS 63 kb)
Genes (513): ABCC2 ABCC4 ACE ACE2 ACKR4 ADAM11 ADAMTS1 ADAMTS15 ADAMTS4 ADAMTS7 ADAMTS9 ADAMTSL1 ADAMTSL2 ADAP1 ADARB2 ADGRB1 ADGRE2 ADGRG3 ADORA3 ADRA1B ADRA2A ADRB1 AHRR AKR7L ALAS2 ALCAM ALDH1A3 ALOX15 ALPL ANKRD33B ANO7 ANXA13 APCDD1L APLNR APOD APOLD1 AQP4 AQP9 ARC AREG ARHGAP20 ARID5A ARID5B ARRDC4 ARTN AS3MT ASB16 ATF3 ATP2A3 AVPR2 B3GNT5 BCL3 BCL6 BGN BHLHE40 BTBD16 C11orf96 C1QL1 C1QTNF2 C1QTNF4 C1orf162 C2CD4B C3orf80 C8orf34 CACNA2D2 CALY CAMK1G CAMKV CAPN12 CARNS1 CCDC13 CCDC71L CCDC74B CCL11 CCL21 CCNL1 CCT6B CD200R1 CD300E CD300LF CD6 CDC20 CDH18 CDH19 CDIP1 CEBPB CEBPD CEMIP2 CH25H CHD1 CHEK1 CHI3L1 CHODL CHST6 CLCF1 CLCNKA CLEC11A CLEC12A CLEC2L CLEC4E CLGN CLVS2 CNGA3 COL20A1 COL22A1 COL27A1 COLGALT2 CORO6 CPNE4 CPNE6 CR1 CRISPLD1 CRTAC1 CSF3 CSF3R CSNK1E CSNK2B CSRNP1 CUX2 CX3CR1 CXCL12 CXCL2 CXCR1 CXCR3 CYP1A1 DBP DCUN1D3 DCX DDIT4 DDX21 DHH DIAPH3 DKK2 DMPK DUSP2 DUSP5 DYRK3 ECM1 ECM2 EFCAB5 EFCC1 EFHB EGR1 EGR2 EGR3 EIF1AY EMP1 ENDOU ENPP6 EPB41L4B EPHA3 EPHA6 ERICH3 ERRFI1 ERVMER34-1 ESPNL ESYT3 ETS2 ETV1 EXOC3L1 F3 F5 FADS2 FAM107A FAM171A2 FAM178B FAM181B FBLN2 FBLN7 FBXL13 FBXO16 FGF12 FGF13 FGF9 FGFBP2 FGL2 FGR FKBP5 FLACC1 FLRT2 FMOD FOSB FOSL2 FOXC1 FOXI2 FOXS1 FPR1 FPR2 FXYD3 GADD45A GADD45B GAL3ST1 GAL3ST4 GALNT16 GCLM GCNT2 GDF15 GDNF GEM GFOD1 GFRA4 GJD3 GLB1L2 GLDN GLI1 GLUL GPC3 GPM6A GPR37L1 GPR4 GRB14 GREM2 GRIA3 GZMM H1-4 H2AC25 HAS1 HBEGF HCFC1R1 HCLS1 HES4 HIC1 HIF3A HMCN2 HMGA2 HOMER1 HPSE HS6ST3 HSD11B2 IER3 IER5 IFI30 IFITM10 IGFBP7 IL13RA1 IL17D IL1RN IL2RB IL34 IL6 ILDR2 INHBB INKA1 INMT IQUB ISG20 ISL2 ISLR2 ITGA5 ITGA9 ITGB7 ITLN1 ITPKC JAKMIP2 JUNB KCNA4 KCNF1 KCNG1 KCNJ10 KCNJ11 KCNJ14 KCNMB2 KCNN3 KCP KHDRBS2 KIF6 KLF10 KLF15 KLF4 KLF6 KLF9 KLHL15 KLHL30 KLHL33 KLHL38 KYNU LAMA2 LBH LCK LCN10 LCN6 LDB3 LFNG LGALS1 LGI1 LGI2 LIF LOC728392 LOXL1 LRFN4 LRRC15 LRRC32 LRRC3B LRRTM4 LTBP4 LTC4S LY9 LYPD1 MAP3K8 MARCO MATN3 MCF2 MCL1 MCOLN3 MEDAG MEFV MEX3B MFAP5 MGAT4C MMP15 MMP23B MMP24 MMP9 MOCOS MOXD1 MPPED1 MPZ MPZL2 MRC2 MST1R MT1E MT1M MT1X MT2A MT3 MTCL3 MYC MYCN MYH2 MYL3 MYO5B NALF2 NANOS3 NEDD9 NFASC NFE2 NHLRC4 NIBAN1 NICOL1 NKG7 NKX3-2 NLRC3 NLRC4 NMUR1 NOP16 NOX4 NPEPL1 NPTX2 NR4A1 NR4A2 NR4A3 NTSR1 NUDT14 NWD1 OGN ORAI1 P2RY1 PABPC4L PADI4 PCDH10 PCOLCE PCOLCE2 PDE10A PDF PDZD4 PFKFB3 PGAM2 PI15 PITX2 PKD1L1 PKIA PLA2G2C PLAAT1 PLAU PLAUR PLD4 PLEKHG4B PLK3 PNMT PPARGC1A PPP1R15A PPP1R3G PRF1 PRKG2 PROK2 PRSS12 PRSS35 PTGER1 RAB27B RAB43 RASD1 RASGEF1A RASGEF1C RASGRP1 RASGRP2 RASL11A RCAN1 RDH14 RHBDL3 RHEBL1 RHOU RND1 RND3 RNF122 ROBO2 ROM1 ROPN1L RPGR RRAD RSPH1 RTN4R RTN4RL1 S100A12 S100A8 SAMD15 SCN4A SCTR SCUBE2 SCX SDC4 SELE SELENBP1 SELL SERPINA1 SERPINB8 SERPINE1 SFRP2 SFRP5 SFXN2 SGK1 SH2B2 SHISA2 SHISA3 SHISA6 SLC11A1 SLC12A8 SLC16A9 SLC19A2 SLC20A1 SLC22A10 SLC26A3 SLC2A3 SLC38A5 SLC5A12 SLC6A1 SLC7A8 SLC8A1 SLCO4A1 SLITRK6 SLURP2 SMIM32 SNAI1 SNCB SNX22 SOCS3 SOD2 SOSTDC1 SRGN SRPX2 STAC STC1 STEAP4 STOX1 STX11 SYTL4 TAC3 TBX21 TENT5C THBS2 THEMIS2 THSD4 THSD7B TICAM2 TIMP4 TIPARP TLR2 TLR7 TMEM100 TMEM121 TMEM200C TMEM74 TMPRSS9 TRAF4 TREM1 TRIL TRIM17 TSPYL2 TXK TXNDC5 UAP1 UBASH3A UNC45B UPP1 USP6 VASH2 VDR VMP1 VNN1 VNN2 VPS52 VSNL1 VSTM2A VSTM2B WFDC1 WFDC2 WFDC3 WNK4 WNT10B WTIP ZBTB21 ZC3H12A ZFP36 ZNF423

Column: 12920_2019_550_MOESM4_ESM.docx-0-Gene
Caption: control low BMI patients. The primers used for qRT-PCR are listed in Additional file **4**  Table S1. Primers used for qRT-PCR assays. (DOCX 169 kb)
Genes (45): ACTA2 ACTG2 ADAMTS4 ANO1 AREG ATP4A BTG2 CCL2 CCN1 CCN2 CEBPD DUSP1 DUSP5 EGR1 EGR3 FOSB FOXF1 FOXF2 GADD45A GADD45B GAST HMOX1 IL1B JUN JUNB KIT KITLG MYC MYH11 MYLK MYOCD NR4A1 PDGFA PDGFB PDGFRA PDK4 PRKG2 PTGS2 SELE SIK1 SOCS3 SPP1 SREBF1 SRF TBP

Column: 12920_2019_550_MOESM7_ESM.xls-Sheet0-PDGF_Upstream_regulator
Caption: expressed in the high BMI control group compared to the low BMI control group, 52**7**  Table S4. Summary of changes in expression of predicted PDGF BB target genes obtained from RNA-sequencing data. PDGF BB target genes that were altered in the Low BMI gastroparesis subjects relative to the low BMI control subjects with a FDR < 0.05 are indicated, together with the predicted PDGF BB target genes identified in the previously published Idiopathic Gastroparesis cohort [10]. (XLS 28 kb)
Genes (37): ATF3 BCL3 BHLHE40 CCL2 CCNL1 CEBPB DUSP5 EGR1 EGR2 EGR3 FOSB GADD45A GEM IER3 IL1B IL6 JUNB KLF10 KLF6 LIF MCL1 MYC NAMPT NR4A1 NR4A2 NR4A3 PIM1 PLAU PPP1R15A RND3 RXRG SGK1 SLC2A3 SOCS3 THBS1 TRIB1 ZFP36

Column: 12920_2019_550_MOESM7_ESM.xls-Sheet0-Unnamed_5
Genes (48): ATF3 BCL3 BHLHE40 CCL2 CCL8 CCN1 CCN2 CCNL1 CEBPB CXCL8 DUSP1 DUSP5 DUSP6 EGR1 EGR2 EGR3 F3 FOS FOSB FOXC2 GEM IER2 IER3 IL1B IL6 JUN JUNB KLF10 KLF6 LIF MCL1 MYC NAMPT NR4A1 NR4A2 NR4A3 PHLDA1 PIM1 PPP1R15A RGS1 RHOB SGK1 SLC2A3 SOCS3 THBS1 TNFAIP3 TRIB1 ZFP36
